Paper: PMC10104878 (part 92 of 99)
Source: Rummagene, which extracts columns of genes from supplementary tables. Genes are given as human symbols even where the study used another organism, and not in the table's order.

Column: 41419_2023_5788_MOESM3_ESM.txt--Unnamed_1481
Caption: on five independent GBM expression datasets for all the human TFs [33] (Supplementary Table **S2**)  Supplementary Table S2
Genes (9): ASIC5 TREH MTMR10 KCNH5 UMOD DLGAP1 IL4 KIFC3 LZTS1

Column: 41419_2023_5788_MOESM3_ESM.txt--Unnamed_1482
Caption: on five independent GBM expression datasets for all the human TFs [33] (Supplementary Table **S2**)  Supplementary Table S2
Genes (9): SGK2 NCAPH2 C1orf105 IL37 WDR55 FGF4 RHBDL1 TUBA8 ADAM18

Column: 41419_2023_5788_MOESM3_ESM.txt--Unnamed_1483
Caption: on five independent GBM expression datasets for all the human TFs [33] (Supplementary Table **S2**)  Supplementary Table S2
Genes (8): SLC38A7 MTHFR IL36A SEMA3F CRLF1 FSCN3 PTGES PFKFB1

Column: 41419_2023_5788_MOESM3_ESM.txt--Unnamed_1484
Caption: on five independent GBM expression datasets for all the human TFs [33] (Supplementary Table **S2**)  Supplementary Table S2
Genes (9): NME8 HCRT TRDN ADD2 VIT BFSP2 JAG2 GPR50 IL17C

Column: 41419_2023_5788_MOESM3_ESM.txt--Unnamed_1485
Caption: on five independent GBM expression datasets for all the human TFs [33] (Supplementary Table **S2**)  Supplementary Table S2
Genes (7): CD7 B3GALT5 EBF2 HABP4 NKX2-8 GPR78 PGC

Column: 41419_2023_5788_MOESM3_ESM.txt--Unnamed_1486
Caption: on five independent GBM expression datasets for all the human TFs [33] (Supplementary Table **S2**)  Supplementary Table S2
Genes (9): LAMA1 ATXN3L SERPINA4 SLC10A2 INHBC GZMM DNAJA4 DHDH HOXB13

Column: 41419_2023_5788_MOESM3_ESM.txt--Unnamed_1487
Caption: on five independent GBM expression datasets for all the human TFs [33] (Supplementary Table **S2**)  Supplementary Table S2
Genes (6): PIGR OBSCN S1PR2 LPA GAPDHS TP53TG5

Column: 41419_2023_5788_MOESM3_ESM.txt--Unnamed_1488
Caption: on five independent GBM expression datasets for all the human TFs [33] (Supplementary Table **S2**)  Supplementary Table S2
Genes (6): PDPK1 RHOD KCNG4 ANGPTL3 SHH ADIPOQ

Column: 41419_2023_5788_MOESM3_ESM.txt--Unnamed_1489
Caption: on five independent GBM expression datasets for all the human TFs [33] (Supplementary Table **S2**)  Supplementary Table S2
Genes (9): POLL PRRG3 PIP GGTLC2 MMP8 KCNB2 CYLC2 KCNH1 PVR

Column: 41419_2023_5788_MOESM3_ESM.txt--Unnamed_1490
Caption: on five independent GBM expression datasets for all the human TFs [33] (Supplementary Table **S2**)  Supplementary Table S2
Genes (9): NTN3 PIP4K2A SLC1A7 CYP2R1 GLP1R ZCCHC4 PRDM6 NPPA AGPAT2

Column: 41419_2023_5788_MOESM3_ESM.txt--Unnamed_1491
Caption: on five independent GBM expression datasets for all the human TFs [33] (Supplementary Table **S2**)  Supplementary Table S2
Genes (7): PITX3 GLRA2 KLRD1 NFKBIL1 ODAD1 CRYBB3 CD40

Column: 41419_2023_5788_MOESM3_ESM.txt--Unnamed_1492
Caption: on five independent GBM expression datasets for all the human TFs [33] (Supplementary Table **S2**)  Supplementary Table S2
Genes (9): FBLN1 LCE2B MS4A2 MYL10 GNB3 ADARB1 UPB1 PKP1 IKBKG

Column: 41419_2023_5788_MOESM3_ESM.txt--Unnamed_1493
Caption: on five independent GBM expression datasets for all the human TFs [33] (Supplementary Table **S2**)  Supplementary Table S2
Genes (7): CRYGC ABL2 PLCB3 ITIH4 CALML3 TPSAB1 CFHR4

Column: 41419_2023_5788_MOESM3_ESM.txt--Unnamed_1494
Caption: on five independent GBM expression datasets for all the human TFs [33] (Supplementary Table **S2**)  Supplementary Table S2
Genes (8): IFNW1 TPSAB1 CER1 FAM90A1 GP1BA JRK CHIC1 CRYGA

Column: 41419_2023_5788_MOESM3_ESM.txt--Unnamed_1495
Caption: on five independent GBM expression datasets for all the human TFs [33] (Supplementary Table **S2**)  Supplementary Table S2
Genes (9): KCNK15 SLC22A6 PAX3 TEF TM6SF2 SCGB1D1 HTR7 IFNL1 GRK2

Column: 41419_2023_5788_MOESM3_ESM.txt--Unnamed_1496
Caption: on five independent GBM expression datasets for all the human TFs [33] (Supplementary Table **S2**)  Supplementary Table S2
Genes (9): ACP4 HLCS EGR4 EPOR BPIFA1 LILRB3 UBASH3A CYP2F1 C10orf53

Column: 41419_2023_5788_MOESM3_ESM.txt--Unnamed_1497
Caption: on five independent GBM expression datasets for all the human TFs [33] (Supplementary Table **S2**)  Supplementary Table S2
Genes (8): RBMY1E CSN2 PAX8 SLC22A8 PNPLA2 PLG HKDC1 STK32C

Column: 41419_2023_5788_MOESM3_ESM.txt--Unnamed_1498
Caption: on five independent GBM expression datasets for all the human TFs [33] (Supplementary Table **S2**)  Supplementary Table S2
Genes (6): FOXR1 UNC5B RECQL5 ELP6 LCN1 FXYD3

Column: 41419_2023_5788_MOESM3_ESM.txt--Unnamed_1499
Caption: on five independent GBM expression datasets for all the human TFs [33] (Supplementary Table **S2**)  Supplementary Table S2
Genes (6): TACR1 S1PR5 GRAP2 RFPL1 RIPOR1 DAB1

Column: 41419_2023_5788_MOESM3_ESM.txt--Unnamed_1500
Caption: on five independent GBM expression datasets for all the human TFs [33] (Supplementary Table **S2**)  Supplementary Table S2
Genes (9): KRT13 GATA2 NRG1 CACNG4 LENG9 FXYD4 ZNF384 GUCY2F NPBWR1

Column: 41419_2023_5788_MOESM3_ESM.txt--Unnamed_1501
Caption: on five independent GBM expression datasets for all the human TFs [33] (Supplementary Table **S2**)  Supplementary Table S2
Genes (8): CCDC88B MYO3A FUT6 NDST4 KLHL11 TMPRSS11D CCR8 GSK3A

Column: 41419_2023_5788_MOESM3_ESM.txt--Unnamed_1502
Caption: on five independent GBM expression datasets for all the human TFs [33] (Supplementary Table **S2**)  Supplementary Table S2
Genes (8): ANKMY1 AP1M2 PGM5 FTHL17 SLC22A24 HSPB9 NRG2 DPT

Column: 41419_2023_5788_MOESM3_ESM.txt--Unnamed_1503
Caption: on five independent GBM expression datasets for all the human TFs [33] (Supplementary Table **S2**)  Supplementary Table S2
Genes (8): OPN4 IGSF22 PQBP1 CCDC82 IL36R CAPN9 TUBB1 PNLIPRP1

Column: 41419_2023_5788_MOESM3_ESM.txt--Unnamed_1504
Caption: on five independent GBM expression datasets for all the human TFs [33] (Supplementary Table **S2**)  Supplementary Table S2
Genes (5): KIF1C TSPEAR ZNF335 ECEL1 MGAT3

Column: 41419_2023_5788_MOESM3_ESM.txt--Unnamed_1505
Caption: on five independent GBM expression datasets for all the human TFs [33] (Supplementary Table **S2**)  Supplementary Table S2
Genes (6): AURKA NCR2 PNMT EPS8L1 ITGB6 AMOT

Column: 41419_2023_5788_MOESM3_ESM.txt--Unnamed_1506
Caption: on five independent GBM expression datasets for all the human TFs [33] (Supplementary Table **S2**)  Supplementary Table S2
Genes (8): NCR1 PSG6 CCNO RIPK4 CHIT1 RPS6KA6 B4GALNT3 RAP1GAP

Column: 41419_2023_5788_MOESM3_ESM.txt--Unnamed_1507
Caption: on five independent GBM expression datasets for all the human TFs [33] (Supplementary Table **S2**)  Supplementary Table S2
Genes (7): NAPSA TLR9 AVPR2 CCIN IDO1 PADI3 SLC39A5

Column: 41419_2023_5788_MOESM3_ESM.txt--Unnamed_1508
Caption: on five independent GBM expression datasets for all the human TFs [33] (Supplementary Table **S2**)  Supplementary Table S2
Genes (5): KCNJ15 JADE2 CPT1A PAGE4 WNT4

Column: 41419_2023_5788_MOESM3_ESM.txt--Unnamed_1509
Caption: on five independent GBM expression datasets for all the human TFs [33] (Supplementary Table **S2**)  Supplementary Table S2
Genes (6): CAMP DRD4 SLC25A47 ADAMTS6 MOV10L1 ADAMTS2

Column: 41419_2023_5788_MOESM3_ESM.txt--Unnamed_1510
Caption: on five independent GBM expression datasets for all the human TFs [33] (Supplementary Table **S2**)  Supplementary Table S2
Genes (6): SLC24A2 KRT20 FOXE1 GDF3 HLA-DQB1 GNMT

Column: 41419_2023_5788_MOESM3_ESM.txt--Unnamed_1511
Caption: on five independent GBM expression datasets for all the human TFs [33] (Supplementary Table **S2**)  Supplementary Table S2
Genes (7): TSSK4 SGCD UGT2B28 NCR3 BMP3 SLC34A1 KLK4

Column: 41419_2023_5788_MOESM3_ESM.txt--Unnamed_1512
Caption: on five independent GBM expression datasets for all the human TFs [33] (Supplementary Table **S2**)  Supplementary Table S2
Genes (7): CHST3 GUCA1C TACR3 CYB561 FRAS1 CRCT1 SCTR

Column: 41419_2023_5788_MOESM3_ESM.txt--Unnamed_1513
Caption: on five independent GBM expression datasets for all the human TFs [33] (Supplementary Table **S2**)  Supplementary Table S2
Genes (6): PTGER3 UTS2R ADAM22 GREB1 RNF186 TH

Column: 41419_2023_5788_MOESM3_ESM.txt--Unnamed_1514
Caption: on five independent GBM expression datasets for all the human TFs [33] (Supplementary Table **S2**)  Supplementary Table S2
Genes (5): MT1G NRG1 CD70 TNFRSF25 EQTN

Column: 41419_2023_5788_MOESM3_ESM.txt--Unnamed_1515
Caption: on five independent GBM expression datasets for all the human TFs [33] (Supplementary Table **S2**)  Supplementary Table S2
Genes (5): ASMT ZNF843 LBX1 ECE2 KANSL3

Column: 41419_2023_5788_MOESM3_ESM.txt--Unnamed_1516
Caption: on five independent GBM expression datasets for all the human TFs [33] (Supplementary Table **S2**)  Supplementary Table S2
Genes (7): POLDIP3 CNGB3 KCNE2 AP4S1 PSG1 TEX14 MMP24

Column: 41419_2023_5788_MOESM3_ESM.txt--Unnamed_1517
Caption: on five independent GBM expression datasets for all the human TFs [33] (Supplementary Table **S2**)  Supplementary Table S2
Genes (7): KCNK7 SLC6A20 CAPN10 PRB1 TRIM29 FGF8 CCDC57

Column: 41419_2023_5788_MOESM3_ESM.txt--Unnamed_1518
Caption: on five independent GBM expression datasets for all the human TFs [33] (Supplementary Table **S2**)  Supplementary Table S2
Genes (7): CELA3A PAPOLB SOAT2 LSS HTR3B TTLL6 ABCC6

Column: 41419_2023_5788_MOESM3_ESM.txt--Unnamed_1519
Caption: on five independent GBM expression datasets for all the human TFs [33] (Supplementary Table **S2**)  Supplementary Table S2
Genes (5): SAR1A SSTR1 SSX3 MYO7A PDE11A

Column: 41419_2023_5788_MOESM3_ESM.txt--Unnamed_1520
Caption: on five independent GBM expression datasets for all the human TFs [33] (Supplementary Table **S2**)  Supplementary Table S2
Genes (7): TMEM102 NEUROG1 FNDC8 ACTL7B LENEP JAK3 SEMA4F

Column: 41419_2023_5788_MOESM3_ESM.txt--Unnamed_1521
Caption: on five independent GBM expression datasets for all the human TFs [33] (Supplementary Table **S2**)  Supplementary Table S2
Genes (7): GGT1 ESR1 OR7A17 ZPBP PLAAT2 PCSK4 NR4A1

Column: 41419_2023_5788_MOESM3_ESM.txt--Unnamed_1522
Caption: on five independent GBM expression datasets for all the human TFs [33] (Supplementary Table **S2**)  Supplementary Table S2
Genes (7): KIR2DL4 BTG4 ASCL3 CDKN2A GNRH2 CAPN11 BMP10

Column: 41419_2023_5788_MOESM3_ESM.txt--Unnamed_1523
Caption: on five independent GBM expression datasets for all the human TFs [33] (Supplementary Table **S2**)  Supplementary Table S2
Genes (7): PTCH1 XYLB CXCL17 CCDC70 ADAMTS7 CFAP46 AKAP7

Column: 41419_2023_5788_MOESM3_ESM.txt--Unnamed_1524
Caption: on five independent GBM expression datasets for all the human TFs [33] (Supplementary Table **S2**)  Supplementary Table S2
Genes (6): LYPD5 BORCS6 IGF1 IL17F GPR45 COL13A1

Column: 41419_2023_5788_MOESM3_ESM.txt--Unnamed_1525
Caption: on five independent GBM expression datasets for all the human TFs [33] (Supplementary Table **S2**)  Supplementary Table S2
Genes (7): BCL2L11 CHAT NKPD1 KRT71 CDHR2 CSH1 PAX4

Column: 41419_2023_5788_MOESM3_ESM.txt--Unnamed_1526
Caption: on five independent GBM expression datasets for all the human TFs [33] (Supplementary Table **S2**)  Supplementary Table S2
Genes (6): PDPK1 PCDH11X NXPE4 OR10H2 PTCRA CHRM4

Column: 41419_2023_5788_MOESM3_ESM.txt--Unnamed_1527
Caption: on five independent GBM expression datasets for all the human TFs [33] (Supplementary Table **S2**)  Supplementary Table S2
Genes (6): CTRC BMP7 PITPNM3 H4C7 EPHA10 BSPRY

Column: 41419_2023_5788_MOESM3_ESM.txt--Unnamed_1528
Caption: on five independent GBM expression datasets for all the human TFs [33] (Supplementary Table **S2**)  Supplementary Table S2
Genes (7): CACNA1G NPY2R CHRM5 HOXB8 SPATA46 H1-4 PDE4D

Column: 41419_2023_5788_MOESM3_ESM.txt--Unnamed_1529
Caption: on five independent GBM expression datasets for all the human TFs [33] (Supplementary Table **S2**)  Supplementary Table S2
Genes (6): AMELX GPR173 EPS8L1 TBX5 CIMAP1A RAE1

Column: 41419_2023_5788_MOESM3_ESM.txt--Unnamed_1531
Caption: on five independent GBM expression datasets for all the human TFs [33] (Supplementary Table **S2**)  Supplementary Table S2
Genes (6): SH2D6 SLC22A9 ABCC9 OR10C1 SOCS1 MTMR10

Column: 41419_2023_5788_MOESM3_ESM.txt--Unnamed_1532
Caption: on five independent GBM expression datasets for all the human TFs [33] (Supplementary Table **S2**)  Supplementary Table S2
Genes (6): FGF18 UCP1 LIME1 SNCG KLF12 H2AX

Column: 41419_2023_5788_MOESM3_ESM.txt--Unnamed_1533
Caption: on five independent GBM expression datasets for all the human TFs [33] (Supplementary Table **S2**)  Supplementary Table S2
Genes (8): SLC16A3 GPR27 OGFR DRD5 LRRC56 GJA3 ODAM FFAR3

Column: 41419_2023_5788_MOESM3_ESM.txt--Unnamed_1534
Caption: on five independent GBM expression datasets for all the human TFs [33] (Supplementary Table **S2**)  Supplementary Table S2
Genes (8): GPR39 DDX28 TAS2R14 ITGB3 CIB3 PLAAT2 DNAJC5G SPRR2B

Column: 41419_2023_5788_MOESM3_ESM.txt--Unnamed_1535
Caption: on five independent GBM expression datasets for all the human TFs [33] (Supplementary Table **S2**)  Supplementary Table S2
Genes (6): NTRK1 OR2H2 COMTD1 GGA2 DEFB126 CCDC40

Column: 41419_2023_5788_MOESM3_ESM.txt--Unnamed_1537
Caption: on five independent GBM expression datasets for all the human TFs [33] (Supplementary Table **S2**)  Supplementary Table S2
Genes (5): SPATA6L IGSF10 ATP10A S1PR5 SLC12A4

Column: 41419_2023_5788_MOESM3_ESM.txt--Unnamed_1538
Caption: on five independent GBM expression datasets for all the human TFs [33] (Supplementary Table **S2**)  Supplementary Table S2
Genes (6): G6PC2 AMPD3 KLHL11 TUBB1 POU2F2 ARL10

Column: 41419_2023_5788_MOESM3_ESM.txt--Unnamed_1539
Caption: on five independent GBM expression datasets for all the human TFs [33] (Supplementary Table **S2**)  Supplementary Table S2
Genes (7): CCDC87 RPS6 AMOT GFRA3 C11orf68 BAIAP2 SPACA3

Column: 41419_2023_5788_MOESM3_ESM.txt--Unnamed_1540
Caption: on five independent GBM expression datasets for all the human TFs [33] (Supplementary Table **S2**)  Supplementary Table S2
Genes (5): ADH1B IGF1 HDAC6 CLDND2 WDR4

Column: 41419_2023_5788_MOESM3_ESM.txt--Unnamed_1541
Caption: on five independent GBM expression datasets for all the human TFs [33] (Supplementary Table **S2**)  Supplementary Table S2
Genes (6): AVPR1A NCAPH2 NFATC1 EPX PODN SERPINB3

Column: 41419_2023_5788_MOESM3_ESM.txt--Unnamed_1542
Caption: on five independent GBM expression datasets for all the human TFs [33] (Supplementary Table **S2**)  Supplementary Table S2
Genes (6): MYL2 SPATA25 TBC1D2 VPS53 ZNF280B CASP2

Column: 41419_2023_5788_MOESM3_ESM.txt--Unnamed_1543
Caption: on five independent GBM expression datasets for all the human TFs [33] (Supplementary Table **S2**)  Supplementary Table S2
Genes (6): CREBBP C20orf144 PMEL PPP3R2 LZTS1 MAGEA3

Column: 41419_2023_5788_MOESM3_ESM.txt--Unnamed_1544
Caption: on five independent GBM expression datasets for all the human TFs [33] (Supplementary Table **S2**)  Supplementary Table S2
Genes (8): HGF PSG3 HEMGN CPN1 DOCK6 GPR35 TP63 PLG

Column: 41419_2023_5788_MOESM3_ESM.txt--Unnamed_1545
Caption: on five independent GBM expression datasets for all the human TFs [33] (Supplementary Table **S2**)  Supplementary Table S2
Genes (6): ZNF707 ZNF81 PNCK IDO1 RAB35 SARDH

Column: 41419_2023_5788_MOESM3_ESM.txt--Unnamed_1546
Caption: on five independent GBM expression datasets for all the human TFs [33] (Supplementary Table **S2**)  Supplementary Table S2
Genes (7): CELA3A TFG AVPR1B PDE4A DNASE1 ACTRT2 NKAIN3

Column: 41419_2023_5788_MOESM3_ESM.txt--Unnamed_1547
Caption: on five independent GBM expression datasets for all the human TFs [33] (Supplementary Table **S2**)  Supplementary Table S2
Genes (5): CST11 CST7 ILDR1 TEKT2 NLRP3

Column: 41419_2023_5788_MOESM3_ESM.txt--Unnamed_1548
Caption: on five independent GBM expression datasets for all the human TFs [33] (Supplementary Table **S2**)  Supplementary Table S2
Genes (6): CRYBB2 SIRPG SGCD KLRG1 CFB KLHL22

Column: 41419_2023_5788_MOESM3_ESM.txt--Unnamed_1549
Caption: on five independent GBM expression datasets for all the human TFs [33] (Supplementary Table **S2**)  Supplementary Table S2
Genes (8): NXPH4 GPRC5D MAPK3 CSH2 NR5A1 PDGFB GPT XDH

Column: 41419_2023_5788_MOESM3_ESM.txt--Unnamed_1550
Caption: on five independent GBM expression datasets for all the human TFs [33] (Supplementary Table **S2**)  Supplementary Table S2
Genes (6): KLF1 HDGFL3 AGXT NCKIPSD LRRC74A IL1RN

Column: 41419_2023_5788_MOESM3_ESM.txt--Unnamed_1551
Caption: on five independent GBM expression datasets for all the human TFs [33] (Supplementary Table **S2**)  Supplementary Table S2
Genes (7): SYNJ2 ASMT PRG2 INTS15 RASSF9 HIC2 CARMIL2

Column: 41419_2023_5788_MOESM3_ESM.txt--Unnamed_1552
Caption: on five independent GBM expression datasets for all the human TFs [33] (Supplementary Table **S2**)  Supplementary Table S2
Genes (7): GCGR GRIN1 KLK15 TTC9 RBP4 TEKT5 RUNX1

Column: 41419_2023_5788_MOESM3_ESM.txt--Unnamed_1553
Caption: on five independent GBM expression datasets for all the human TFs [33] (Supplementary Table **S2**)  Supplementary Table S2
Genes (6): GRM2 ADRA1D MAPK8IP3 LTBP4 ZBTB7A CDC42BPG

Column: 41419_2023_5788_MOESM3_ESM.txt--Unnamed_1554
Caption: on five independent GBM expression datasets for all the human TFs [33] (Supplementary Table **S2**)  Supplementary Table S2
Genes (8): GRPR CCT8 GLYAT KLHL1 YBX3 CCIN STAB2 NOTUM

Column: 41419_2023_5788_MOESM3_ESM.txt--Unnamed_1555
Caption: on five independent GBM expression datasets for all the human TFs [33] (Supplementary Table **S2**)  Supplementary Table S2
Genes (6): ZNRF4 SOCS1 TNFRSF10D GYPB FAM174B GSK3A

Column: 41419_2023_5788_MOESM3_ESM.txt--Unnamed_1556
Caption: on five independent GBM expression datasets for all the human TFs [33] (Supplementary Table **S2**)  Supplementary Table S2
Genes (7): ITLN1 ACSL6 CDC14A WNT6 GSTA3 CPT1A CIROZ

Column: 41419_2023_5788_MOESM3_ESM.txt--Unnamed_1557
Caption: on five independent GBM expression datasets for all the human TFs [33] (Supplementary Table **S2**)  Supplementary Table S2
Genes (7): SLC16A3 MTMR8 IL33R GRIP2 GTF2A1 CYB561 SENP5

Column: 41419_2023_5788_MOESM3_ESM.txt--Unnamed_1558
Caption: on five independent GBM expression datasets for all the human TFs [33] (Supplementary Table **S2**)  Supplementary Table S2
Genes (8): ZNF688 CCDC27 ADCY10 GUCA1A GLUD2 NRP2 CDC5L IGL

Column: 41419_2023_5788_MOESM3_ESM.txt--Unnamed_1559
Caption: on five independent GBM expression datasets for all the human TFs [33] (Supplementary Table **S2**)  Supplementary Table S2
Genes (6): TMEM94 ADRA1A GUCA2A CYP4F2 SLC22A11 CEACAM21

Column: 41419_2023_5788_MOESM3_ESM.txt--Unnamed_1560
Caption: on five independent GBM expression datasets for all the human TFs [33] (Supplementary Table **S2**)  Supplementary Table S2
Genes (6): DCDC2B SPAG11A GABRQ AQP5 GUCY2C LAD1

Column: 41419_2023_5788_MOESM3_ESM.txt--Unnamed_1561
Caption: on five independent GBM expression datasets for all the human TFs [33] (Supplementary Table **S2**)  Supplementary Table S2
Genes (7): LENEP NADK MSH4 GUCY2F ERBB2 MYO7B CTSE

Column: 41419_2023_5788_MOESM3_ESM.txt--Unnamed_1562
Caption: on five independent GBM expression datasets for all the human TFs [33] (Supplementary Table **S2**)  Supplementary Table S2
Genes (7): MEAK7 GREB1 BAIAP2L1 CYP2U1 RNF6 NPC1L1 FCHO1

Column: 41419_2023_5788_MOESM3_ESM.txt--Unnamed_1563
Caption: on five independent GBM expression datasets for all the human TFs [33] (Supplementary Table **S2**)  Supplementary Table S2
Genes (7): GCGR BTRC PCDHGC4 TRIM29 LDB3 SNX12 CYLC1

Column: 41419_2023_5788_MOESM3_ESM.txt--Unnamed_1564
Caption: on five independent GBM expression datasets for all the human TFs [33] (Supplementary Table **S2**)  Supplementary Table S2
Genes (8): MYH8 NAA11 PCDHGB6 UBE2I ZNF276 GDF11 TMPRSS6 PADI1

Column: 41419_2023_5788_MOESM3_ESM.txt--Unnamed_1565
Caption: on five independent GBM expression datasets for all the human TFs [33] (Supplementary Table **S2**)  Supplementary Table S2
Genes (7): PNMA3 TEX44 PCDHGA11 TRIP11 NCR3 PPP1R37 MVK

Column: 41419_2023_5788_MOESM3_ESM.txt--Unnamed_1566
Caption: on five independent GBM expression datasets for all the human TFs [33] (Supplementary Table **S2**)  Supplementary Table S2
Genes (7): GRK2 HTR1B LSS PCDHGA9 DNMT3L DQX1 MFNG

Column: 41419_2023_5788_MOESM3_ESM.txt--Unnamed_1567
Caption: on five independent GBM expression datasets for all the human TFs [33] (Supplementary Table **S2**)  Supplementary Table S2
Genes (7): IL19 SLC1A7 OAZ3 DEFA6 PI3 PCDHAC1 RGS14

Column: 41419_2023_5788_MOESM3_ESM.txt--Unnamed_1568
Caption: on five independent GBM expression datasets for all the human TFs [33] (Supplementary Table **S2**)  Supplementary Table S2
Genes (8): FOXD1 KCNH6 PCDHA6 TRA ZNF366 TRIM29 GUCY2D WRAP53

Column: 41419_2023_5788_MOESM3_ESM.txt--Unnamed_1569
Caption: on five independent GBM expression datasets for all the human TFs [33] (Supplementary Table **S2**)  Supplementary Table S2
Genes (7): COL19A1 PCDHA3 AMACR DES TLX2 FAXDC2 H1-4

Column: 41419_2023_5788_MOESM3_ESM.txt--Unnamed_1570
Caption: on five independent GBM expression datasets for all the human TFs [33] (Supplementary Table **S2**)  Supplementary Table S2
Genes (7): SGF29 KIR2DL1 AGXT CPZ TEX13A HABP2 MBOAT7

Column: 41419_2023_5788_MOESM3_ESM.txt--Unnamed_1571
Caption: on five independent GBM expression datasets for all the human TFs [33] (Supplementary Table **S2**)  Supplementary Table S2
Genes (7): MAP3K13 GSDMC SOCS3 HBM N4BP1 KRT78 AURKC

Column: 41419_2023_5788_MOESM3_ESM.txt--Unnamed_1572
Caption: on five independent GBM expression datasets for all the human TFs [33] (Supplementary Table **S2**)  Supplementary Table S2
Genes (6): EPHA3 GMDS PRLR MAPK14 MAG IL17RC

Column: 41419_2023_5788_MOESM3_ESM.txt--Unnamed_1573
Caption: on five independent GBM expression datasets for all the human TFs [33] (Supplementary Table **S2**)  Supplementary Table S2
Genes (8): JAK3 PRM1 CALCA HCRTR2 CD84 AP1M2 PDLIM7 EVC

Column: 41419_2023_5788_MOESM3_ESM.txt--Unnamed_1574
Caption: on five independent GBM expression datasets for all the human TFs [33] (Supplementary Table **S2**)  Supplementary Table S2
Genes (7): EDA WNT7B PSPN FSHR EXTL1 ZNF335 CD209

Column: 41419_2023_5788_MOESM3_ESM.txt--Unnamed_1575
Caption: on five independent GBM expression datasets for all the human TFs [33] (Supplementary Table **S2**)  Supplementary Table S2
Genes (8): CTAG2 AKAP7 PKP2 DHX32 ME1 MRAP EPS8L1 F11

Column: 41419_2023_5788_MOESM3_ESM.txt--Unnamed_1576
Caption: on five independent GBM expression datasets for all the human TFs [33] (Supplementary Table **S2**)  Supplementary Table S2
Genes (7): NRG1 ADGRF4 U2AF2 PAX4 ABCB11 EPS8L1 GKN1

Column: 41419_2023_5788_MOESM3_ESM.txt--Unnamed_1577
Caption: on five independent GBM expression datasets for all the human TFs [33] (Supplementary Table **S2**)  Supplementary Table S2
Genes (6): CABP5 KRT23 HS3ST5 SERPINB13 RUNX1 HMGCS2

Column: 41419_2023_5788_MOESM3_ESM.txt--Unnamed_1578
Caption: on five independent GBM expression datasets for all the human TFs [33] (Supplementary Table **S2**)  Supplementary Table S2
Genes (6): FGF4 GALR2 IL18BP MTAP PRRG2 IZUMO4

Column: 41419_2023_5788_MOESM3_ESM.txt--Unnamed_1579
Caption: on five independent GBM expression datasets for all the human TFs [33] (Supplementary Table **S2**)  Supplementary Table S2
Genes (6): HNRNPL MAPK15 GPR68 PRSS1 PCDHA2 SLC13A4

Column: 41419_2023_5788_MOESM3_ESM.txt--Unnamed_1580
Caption: on five independent GBM expression datasets for all the human TFs [33] (Supplementary Table **S2**)  Supplementary Table S2
Genes (7): FCGR2C CATSPERZ KCNQ5 BMP7 HOXA11 UBOX5 FOXA2

Column: 41419_2023_5788_MOESM3_ESM.txt--Unnamed_1581
Caption: on five independent GBM expression datasets for all the human TFs [33] (Supplementary Table **S2**)  Supplementary Table S2
Genes (6): MMP26 DNAJB12 ECEL1 CACNA1G MAPK8IP3 HOXB4

Column: 41419_2023_5788_MOESM3_ESM.txt--Unnamed_1582
Caption: on five independent GBM expression datasets for all the human TFs [33] (Supplementary Table **S2**)  Supplementary Table S2
Genes (6): RASGRP2 KDM8 SERPINA1 CELA3B TMPRSS4 APCS

Column: 41419_2023_5788_MOESM3_ESM.txt--Unnamed_1583
Caption: on five independent GBM expression datasets for all the human TFs [33] (Supplementary Table **S2**)  Supplementary Table S2
Genes (7): ZAR1 ALPP DYRK1A CHMP1B MAP2K5 PTGER1 CRNN

Column: 41419_2023_5788_MOESM3_ESM.txt--Unnamed_1584
Caption: on five independent GBM expression datasets for all the human TFs [33] (Supplementary Table **S2**)  Supplementary Table S2
Genes (6): HRC HEATR9 NPC1L1 OR2S2 APAF1 PATZ1

Column: 41419_2023_5788_MOESM3_ESM.txt--Unnamed_1585
Caption: on five independent GBM expression datasets for all the human TFs [33] (Supplementary Table **S2**)  Supplementary Table S2
Genes (6): KCNK13 INO80D HRH2 NDUFB7 DRD2 PVR

Column: 41419_2023_5788_MOESM3_ESM.txt--Unnamed_1586
Caption: on five independent GBM expression datasets for all the human TFs [33] (Supplementary Table **S2**)  Supplementary Table S2
Genes (7): H1-5 DRD3 PANX2 AMBN LRRC8E PADI4 SERPINA9

Column: 41419_2023_5788_MOESM3_ESM.txt--Unnamed_1587
Caption: on five independent GBM expression datasets for all the human TFs [33] (Supplementary Table **S2**)  Supplementary Table S2
Genes (5): CRYBG2 HSD3B1 ASCL3 PLXNB2 ALS2CL

Column: 41419_2023_5788_MOESM3_ESM.txt--Unnamed_1588
Caption: on five independent GBM expression datasets for all the human TFs [33] (Supplementary Table **S2**)  Supplementary Table S2
Genes (6): KRT23 HSF4 CCNP FGF18 MNX1 PSG3

Column: 41419_2023_5788_MOESM3_ESM.txt--Unnamed_1589
Caption: on five independent GBM expression datasets for all the human TFs [33] (Supplementary Table **S2**)  Supplementary Table S2
Genes (6): OPTC KCNQ2 HTR5A PSG4 CRHR1 UGT2B28

Column: 41419_2023_5788_MOESM3_ESM.txt--Unnamed_1590
Caption: on five independent GBM expression datasets for all the human TFs [33] (Supplementary Table **S2**)  Supplementary Table S2
Genes (6): RLN1 PSG5 CLDN17 UPB1 HAP1 HTR7

Column: 41419_2023_5788_MOESM3_ESM.txt--Unnamed_1591
Caption: on five independent GBM expression datasets for all the human TFs [33] (Supplementary Table **S2**)  Supplementary Table S2
Genes (6): CLDN9 OR12D2 OVOL2 FAM151A BARHL1 DLC1

Column: 41419_2023_5788_MOESM3_ESM.txt--Unnamed_1592
Caption: on five independent GBM expression datasets for all the human TFs [33] (Supplementary Table **S2**)  Supplementary Table S2
Genes (7): TSKS ANO9 GFRA3 H2AC15 PSG6 FCAR GPD2

Column: 41419_2023_5788_MOESM3_ESM.txt--Unnamed_1593
Caption: on five independent GBM expression datasets for all the human TFs [33] (Supplementary Table **S2**)  Supplementary Table S2
Genes (5): MUC3A C11orf21 TMEM225 GJA3 PSG9

Column: 41419_2023_5788_MOESM3_ESM.txt--Unnamed_1594
Caption: on five independent GBM expression datasets for all the human TFs [33] (Supplementary Table **S2**)  Supplementary Table S2
Genes (5): KRT79 ACOT11 IFNK CPNE7 MYO1A

Column: 41419_2023_5788_MOESM3_ESM.txt--Unnamed_1596
Caption: on five independent GBM expression datasets for all the human TFs [33] (Supplementary Table **S2**)  Supplementary Table S2
Genes (6): GALNT8 ADAMTSL5 BMP10 NMUR2 FAM234B CCDC57

Column: 41419_2023_5788_MOESM3_ESM.txt--Unnamed_1597
Caption: on five independent GBM expression datasets for all the human TFs [33] (Supplementary Table **S2**)  Supplementary Table S2
Genes (6): CPLANE2 CLEC4G GLRA2 MUC5B OTUD7B THRA

Column: 41419_2023_5788_MOESM3_ESM.txt--Unnamed_1598
Caption: on five independent GBM expression datasets for all the human TFs [33] (Supplementary Table **S2**)  Supplementary Table S2
Genes (5): GPR6 HIPK3 CEACAM19 IL25 CFAP74

Column: 41419_2023_5788_MOESM3_ESM.txt--Unnamed_1599
Caption: on five independent GBM expression datasets for all the human TFs [33] (Supplementary Table **S2**)  Supplementary Table S2
Genes (5): IGL ST6GAL1 SPRR1A PYY CCDC88B

Column: 41419_2023_5788_MOESM3_ESM.txt--Unnamed_1600
Caption: on five independent GBM expression datasets for all the human TFs [33] (Supplementary Table **S2**)  Supplementary Table S2
Genes (5): PRDM11 ESPNL RPS6 KCNMB2 FLOT1

Column: 41419_2023_5788_MOESM3_ESM.txt--Unnamed_1601
Caption: on five independent GBM expression datasets for all the human TFs [33] (Supplementary Table **S2**)  Supplementary Table S2
Genes (5): CIMIP2C NRXN3 HOXA11 WDR62 IDS

Column: 41419_2023_5788_MOESM3_ESM.txt--Unnamed_1602
Caption: on five independent GBM expression datasets for all the human TFs [33] (Supplementary Table **S2**)  Supplementary Table S2
Genes (6): GPR21 LRRC15 EEF1AKMT2 ACRV1 IHO1 TNFRSF9

Column: 41419_2023_5788_MOESM3_ESM.txt--Unnamed_1603
Caption: on five independent GBM expression datasets for all the human TFs [33] (Supplementary Table **S2**)  Supplementary Table S2
Genes (5): KY SACK1H CASS4 TREX2 NRIP2

Column: 41419_2023_5788_MOESM3_ESM.txt--Unnamed_1604
Caption: on five independent GBM expression datasets for all the human TFs [33] (Supplementary Table **S2**)  Supplementary Table S2
Genes (5): TTC22 NUP88 RPGRIP1 PDE4C CCL24
